Source: Rummagene, which extracts columns of genes from supplementary tables. Genes are given as human symbols even where the study used another organism, and not in the table's order.

Genes (103): ABCG1 ADAMTS1 ADARB1 AGPAT3 APP ATP5PF ATP5PO BACE2 BACH1 BRWD1 BTG3 C21orf58 C2CD2 CBR1 CCT8 CFAP298 CFAP410 CHAF1B CLIC6 CRYZL1 CSTB CYYR1 DIP2A DNAJC28 DONSON DYRK1A ETS2 EVA1C GABPA GART GATD3 GET1 HEMK2 HLCS HMGN1 HSF2BP HSPA13 HUNK IFNAR1 IFNAR2 IFNGR2 IL10RB ITGB2 ITSN1 JAM2 KCNJ15 LCA5L LRRC3 LTN1 MAP3K7CL MCM3AP MIS18A MRAP MRPL39 MRPS6 MX1 MX2 NDUFV3 PAXBP1 PCNT PDXK PFKL PIGP PKNOX1 POFUT2 PRDM15 PRMT2 PSMG1 PTTG1IP RCAN1 RRP1 RRP1B RSPH1 RUNX1 RWDD2B S100B SAMSN1 SCAF4 SETD4 SH3BGR SLC37A1 SLC5A3 SLX9 SOD1 SON SUMO3 SYNJ1 TFF2 TFF3 TIAM1 TMEM50B TRAPPC10 TRPM2 TSPEAR TTC3 U2AF1 UBE2G2 URB1 USP16 VPS26C WDR4 YBEY ZBTB21
Column: elife-86023-supp9.xlsx-HFD_-_BAT_-_22C-Supplemental_File_9_Differentially_expressed_genes_DEGs_in_brown_adipose_tissue_high-fat_diet_22_C
Caption: List of all differentially expressed genes (DEGs) in the brown adipose tissue (BAT) of euploid and MAC21 male mice fed a high-fat diet housed at 22°C.Lists include: detected human genes and all significantly up- and downregulated mouse genes

Genes (26): ADARB1 AGPAT3 ATP5PF ATP5PO BRWD1 CBR1 CRYZL1 GABPA HLCS HMGN1 IL10RB LRRC3 MCM3AP MRPL39 NDUFV3 PAXBP1 PKNOX1 PSMG1 RRP1 S100B SETD4 SH3BGR TRAPPC10 UBE2G2 URB1 USP16
Column: elife-86023-supp7.xlsx-HFD_-_iWAT_-_22C-Supplemental_File_7_Differentially_expressed_genes_DEGs_in_Inguinal_white_adipose_tissue_High-fat_diet_22_C
Caption: List of all differentially expressed genes (DEGs) in the inguinal white adipose tissue (iWAT) of euploid and MAC21 male mice fed a high-fat diet housed at 22°C.Lists include: detected human genes and all significantly up- and downregulated mouse genes

Genes (102): ABCG1 ADAMTS1 ADARB1 AGPAT3 APP ATP5PF ATP5PO BACE2 BACH1 BRWD1 BTG3 C21orf58 C2CD2 CBR1 CBR3 CCT8 CFAP298 CHAF1B CLIC6 CRYZL1 CSTB CYYR1 DIP2A DNAJC28 DONSON DOP1B DYRK1A ETS2 EVA1C GABPA GART GATD3 GET1 HEMK2 HLCS HMGN1 HSF2BP HSPA13 IFNAR1 IFNAR2 IFNGR2 IL10RB ITGB2 ITSN1 JAM2 KCNE2 LCA5L LRRC3 LTN1 MAP3K7CL MCM3AP MIS18A MORC3 MRPL39 MRPS6 MX1 MX2 NDUFV3 PAXBP1 PCNT PDXK PFKL PIGP PKNOX1 POFUT2 POTED PRDM15 PRMT2 PSMG1 PTTG1IP RCAN1 RRP1 RRP1B RSPH1 RUNX1 RWDD2B S100B SCAF4 SETD4 SH3BGR SLC37A1 SLC5A3 SLX9 SOD1 SON SUMO3 SYNJ1 TFF3 TIAM1 TMEM50B TRAPPC10 TRPM2 TSPEAR TTC3 UBE2G2 UMODL1 URB1 USP16 VPS26C WDR4 YBEY ZBTB21
Column: elife-86023-supp10.xlsx-HFD_-_SkM_-_22C-Supplemental_File_10_Diffrentially_expressed_genes_DEGs_in_skeletal_muscle_High-fat_diet_22_C
Caption: there were 432 upregulated genes and 501 downregulated genes (Figure 6—figure supplement 1 and **Supplementary file 10**)  List of all differentially expressed genes (DEGs) in the skeletal muscle (gastrocnemius) of euploid and MAC21 male mice fed a high-fat diet housed at 22°C.Lists include: detected human genes and all significantly up- and downregulated mouse genes

Genes (111): ABCG1 ADAMTS1 ADARB1 AGPAT3 AIRE APP ATP5PF ATP5PO BACE2 BACH1 BRWD1 BTG3 C21orf58 C2CD2 CBR1 CBR3 CCT8 CFAP298 CFAP410 CHAF1B CLIC6 CRYZL1 CSTB CXADR CYYR1 DIP2A DNAJC28 DONSON DYRK1A EPCIP ETS2 EVA1C FAM3B GABPA GART GATD3 GET1 HEMK2 HLCS HMGN1 HSF2BP HSPA13 HUNK IFNAR1 IFNAR2 IFNGR2 IL10RB ITGB2 ITSN1 JAM2 KCNE2 KCNJ15 LCA5L LRRC3 LTN1 MAP3K7CL MCM3AP MIS18A MRAP MRPL39 MRPS6 MX1 MX2 NDUFV3 PAXBP1 PCNT PDXK PFKL PIGP PKNOX1 POFUT2 POTED PRDM15 PRMT2 PSMG1 PTTG1IP RCAN1 RRP1 RRP1B RSPH1 RUNX1 RWDD2B S100B SAMSN1 SCAF4 SETD4 SH3BGR SLC37A1 SLC5A3 SLX9 SOD1 SON SUMO3 SYNJ1 TFF3 TIAM1 TMEM50B TMPRSS3 TRAPPC10 TRPM2 TSPEAR TTC3 U2AF1 UBASH3A UBE2G2 URB1 USP16 VPS26C WDR4 YBEY ZBTB21
Column: elife-86023-supp6.xlsx-HFD_-_gWAT_-_22C-Supplemental_File_6_Differentially_expressed_genes_DEGs_in_gonadal_white_adipose_tissue_High-fat_Diet_22_C
Caption: List of all differentially expressed genes (DEGs) in the gonadal white adipose tissue (gWAT) of euploid and MAC21 male mice fed a high-fat diet housed at 22°C.Lists include: detected human genes and all significantly up- and downregulated mouse genes

Genes (97): ADAMTS1 ADARB1 AGPAT3 APP ATP5PF ATP5PO BACE2 BACH1 BRWD1 BTG3 C21orf58 C2CD2 CBR1 CBS CCT8 CFAP298 CHAF1B CLIC6 CRYZL1 CSTB CYYR1 DIP2A DNAJC28 DONSON DOP1B DYRK1A ETS2 EVA1C GABPA GART GATD3 GET1 HEMK2 HLCS HMGN1 HSPA13 IFNAR1 IFNAR2 IFNGR2 IL10RB ITGB2 ITSN1 JAM2 KCNE2 LCA5L LTN1 MAP3K7CL MCM3AP MORC3 MRPL39 MRPS6 MX1 MX2 NDUFV3 PAXBP1 PCNT PDXK PFKL PIGP PKNOX1 POFUT2 PRDM15 PRMT2 PSMG1 PTTG1IP RCAN1 RRP1 RRP1B RSPH1 RUNX1 RWDD2B S100B SCAF4 SETD4 SH3BGR SIM2 SLC37A1 SLC5A3 SLX9 SOD1 SON SUMO3 SYNJ1 TIAM1 TMEM50B TRAPPC10 TSPEAR TTC3 U2AF1 UBE2G2 UMODL1 URB1 USP16 VPS26C WDR4 YBEY ZBTB21
Column: elife-86023-supp14.xlsx-HFD_-_SkM_-_31C-Supplemental_File_14_Differentially_expressed_genes_DEGs_in_skeletal_muscle_high-fat_diet_at_thermoneutrality_31_C
Caption: of TcMAC21 mice, with 59 being upregulated and 54 being downregulated (Figure 8A and **Supplementary file 14**)  List of all differentially expressed genes (DEGs) in the skeletal muscle (gastrocnemius) of euploid and MAC21 male mice fed a high-fat diet housed at thermoneutrality (31°C).Lists include: detected human genes and all significantly up- and downregulated mouse genes

Genes (104): ABCG1 ADARB1 AGPAT3 APP ATP5PF ATP5PO BACE2 BACH1 BRWD1 BTG3 C21orf58 C21orf91 C2CD2 CBR1 CBS CCT8 CFAP298 CFAP410 CHAF1B CLDN14 CLIC6 CRYZL1 CSTB CXADR CYYR1 DIP2A DNAJC28 DONSON DYRK1A ETS2 GABPA GART GATD3 GET1 HEMK2 HLCS HMGN1 HSPA13 HUNK IFNAR1 IFNAR2 IFNGR2 IL10RB ITGB2 ITSN1 JAM2 KCNJ15 LCA5L LRRC3 LTN1 MAP3K7CL MCM3AP MIS18A MRPL39 MRPS6 MX1 MX2 NDUFV3 PAXBP1 PCNT PDXK PFKL PIGP PKNOX1 POFUT2 PRDM15 PRMT2 PSMG1 PTTG1IP RCAN1 RIPK4 RRP1 RRP1B RUNX1 RWDD2B S100B SAMSN1 SCAF4 SETD4 SH3BGR SLC37A1 SLC5A3 SLX9 SOD1 SON SUMO3 SYNJ1 TFF3 TIAM1 TMEM50B TMPRSS2 TMPRSS3 TRAPPC10 TRPM2 TSPEAR TTC3 U2AF1 UBE2G2 URB1 USP16 VPS26C WDR4 YBEY ZBTB21
Column: elife-86023-supp8.xlsx-HFD_-_Liver_-_22C-Supplemental_File_8_Differentially_expressed_genes_DEGs_in_liver_High-fat_diet_22_C
Caption: List of all differentially expressed genes (DEGs) in the liver of euploid and MAC21 male mice fed a high-fat diet housed at 22°C.Lists include: detected human genes and all significantly up- and downregulated mouse genes

Paper: PMC10229126
